Gene lists read by software from the paper's tables and supplementary files (Rummagene). Names were converted to human gene symbols, whatever the organism studied; row order is not kept.

Genes (241): ACKR3 ADORA1 ANXA8 ARFGAP3 ARHGEF2 ARL1 ARMC7 ASPM ATF5 AURKB BARD1 BET1 BEX2 BEX4 BEX5 BRI3BP BTG1 CALU CARHSP1 CAVIN1 CBLB CCND1 CD163L1 CD55 CD68 CDC20 CDC45 CDCA3 CDCA7 CDK20 CDKN3 CHAF1B CHKA CLDN1 COPA COQ10B CTHRC1 CXCL2 CYP27B1 DDIT3 DEFB103B DNAJB2 DNTTIP1 DPYSL2 DSCC1 DUSP1 DUSP5 DUSP6 DYNLT3 DYRK4 E2F2 EFHD1 EIF1B ELL2 ERRFI1 FAM111A FAM25C FAM25G FAM8A1 FASN FBXL13 FBXO32 FGD3 FHOD1 FJX1 FOXD1 FSCN1 FTH1 FUT3 GADD45A GATB GEMIN6 GFPT1 GINS2 GINS3 GLRX GMNN GOLGA3 GOLGA5 GOLT1B GRAMD2B GSDMB GSDME HBEGF HERPUD1 HNRNPM HS3ST3A1 HSPA1A HSPA1B HSPA5 HSPA8 ID1 ID3 IFI6 IFITM2 IFITM3 IFRD1 IL13RA2 IL1A IL1RAPL1 INSIG2 KDELR2 KDELR3 KIAA0513 KIF20A KIFC1 KISS1 KLF6 KLHDC2 KLK5 KLK7 KRT10 KRT34 KRT5 KRT7 KRT8 LAMB3 LARP6 LCN2 LMNB2 LPCAT3 LTBP2 LXN MAGEH1 MANF MAP1LC3B MARCKSL1 MCEE MCM2 MCM3 MCM4 MCM5 MCM7 MFAP5 MMUT MON2 MPC1 MPP2 MT1A MT1F MT1G MT1X MXD1 NAMPT NASP NAV2 NCAPD2 NDRG1 NEU1 NFIL3 NIBAN1 NMB NMD3 NME7 NPRL2 NPTX1 NRBF2 NTHL1 NUSAP1 OPTN OSBP PA2G4 PAPPA PCNA PGM3 PHB1 PHLDA1 PIGA PJA2 PKM PLAAT4 PLPP5 PNPLA8 POLE2 POLR3K PPP1R15A PRIM1 PRRC1 PSG4 QPCT RAB5A RABAC1 RARRES1 RBCK1 RBKS RBM14 RFC5 RND3 RPS6KC1 S100A9 S100P SACK1D SAT1 SEC13 SEC22B SEC23IP SEC31A SEMA3B SERP1 SERPINE1 SERPINE2 SIRPA SKP2 SLC1A3 SLC30A5 SLC35E1 SLC38A2 SLC5A6 SOX18 SPC25 SRP54 SRPRA SRPRB SRSF1 SRSF2 STC2 SUN3 SUSD2 TFPI TK1 TM4SF19 TMEM115 TMEM14A TMEM154 TMEM158 TNFAIP3 TRIB3 TSPAN13 TTC3 TUBB4B TVP23B TYMS UAP1 UFM1 UHRF1 WHR1 WIPI1 YIF1A ZFPL1 ZNF165 ZPLD1
Column: oc8b00257_si_002.xlsx-Sheet1-ILMN_Gene
Caption: oc8b00257_si_002.xlsx

Paper: PMC6026786
